Gene lists read by software from the paper's tables and supplementary files (Rummagene). Names were converted to human gene symbols, whatever the organism studied; row order is not kept.

Genes (5): AGTR2 AGTRAP ACE CYP39A1 MAPK11
Column: fbioe-08-00330.nxml--Protein
Caption: The predictions and the supporting evidences are shown in **Table 2**  The validated drug-protein interactionsAGTRAPAGTR2CYP39A1MAPK11ACE

Paper: PMC7193019
